Paper: PMC3648626
Gene lists read by software from the paper's tables and supplementary files (Rummagene). Names were converted to human gene symbols, whatever the organism studied; row order is not kept.

Column: v1.xml-Table_2-Gene
Genes (34): ABCB1, ABCC2, ABCG2, CYP1A1, CYP1A2, CYP2A6, CYP2B6, CYP2C19, CYP2C8, CYP2C9, CYP2D6, CYP2E1, CYP3A4, CYP3A5, DPYD, GSTM1, GSTP1, GSTT1, NAT1, NAT2, SLC15A2, SLC22A1, SLC22A2, SLC22A6, SLCO1B1, SLCO1B3, SLCO2B1, SULT1A1, TPMT, UGT1A1, UGT2B15, UGT2B17, UGT2B7, VKORC1

Column: v1.xml-Table_3-Gene
Genes (16): ABCB1, ABCG2, CYP1A1, CYP1A2, CYP2C9, CYP2D6, CYP2E1, CYP3A4, CYP3A5, GSTM1, GSTP1, GSTT1, NAT1, NAT2, SULT1A1, UGT1A1

Column: v1.xml-Table_4-Gene
Genes (5): ABCG2, CYP1A1, GSTM1, GSTP1, GSTT1
